Paper: PMC5122505
Gene lists read by software from the paper's tables and supplementary files (Rummagene). Names were converted to human gene symbols, whatever the organism studied; row order is not kept.

Column: jgc-13-09-789.nxml--Gene
Caption: of the studies have focused on VF and SCD in the context of CAD (**Table 1**)  Selected single nucleotide polymorphisms with evidence for association with sudden cardiac death and ventricular fibrillation due to coronary artery diseaseNOS1APrs12084280CASQ2ACYP2ZNF385Brs4621553RAB3GAP1SCN5AGPD1LAGTR1GRIA1ZNF365GPC5 (GLYPIAN 5)AP1G2rs11624056DEGS2rs17718586rs597503CXADRKCTD1
Genes (14): NOS1AP RAB3GAP1 AGTR1 GPD1L AP1G2 ZNF365 CXADR GRIA1 KCTD1 ACYP2 CASQ2 SCN5A ZNF385B DEGS2
